Gene lists read by software from the paper's tables and supplementary files (Rummagene). Names were converted to human gene symbols, whatever the organism studied; row order is not kept.

Genes (8): SAMSN1, SPIN3, TKTL1, DPP4, CYP26B1, CYP24A1, KCNK3, FCGR2C
Column: 1471-2407-13-119.nxml--Gene_symbol
Caption: At first, the transcriptional effects of 0.5 nM 1,**2**  Genes differentially modulated in breast tumor slices incubated with 0.5nM 1,25(OH)2D3CYP24A1DPP4CYP26B1KCNK3TKTL1SPIN3EFTUD1FCGR2CSAMSN1

Paper: PMC3637238
